Paper: PMC8727594
Source: Rummagene, which extracts columns of genes from supplementary tables. Genes are given as human symbols even where the study used another organism, and not in the table's order.

Column: Table_2.xlsx-Primary_differentiated_tumor-genename
Caption: differentiated tumor, primary dedifferentiated tumor, and lung/liver metastases. All non-synonymous variants are listed in **Supplementary Tables 2-5**  Click here for additional data file
Genes (163): AXIN1, PTCH1, CREBBP, KMT2B, KMT2A, IKZF3, ROS1, AKT1, EZH2, GATA3, SUFU, FANCC, FLCN, GRIN2A, FBXW7, TSC2, MPL, NOTCH3, PTPN11, RNF43, CUX1, TCF3, IDH1, NFE2L2, NF1, MAP2K4, FUBP1, BCL2L1, BCL6, PPM1D, FANCD2, FGFR2, KMT2C, JAK3, RB1, NOTCH2, DNMT3A, MCL1, CTNNB1, IKZF1, ASXL1, ZNF276, GNAS, AKT2, FLT4, MDM4, CRLF2, PBRM1, FGFR1, SPOP, KDM5C, CCND3, MYCN, NSD1, ARID2, SF3B1, ALK, CARD11, ERG, GATA2, NKX2-1, POLD1, TENT5C, EGFR, CIC, BCORL1, PMS2, BCOR, SRSF2, FGF6, GNAQ, SUZ12, HSP90AA1, CCND1, HGF, LRP1B, PAK3, SMO, XRCC2, NTRK2, BRCA1, DICER1, AR, ERBB3, CBL, ERBB4, MTOR, FGFR3, KMT2D, APC, TSPAN31, KDR, CSF3R, POLE, PIK3R2, EPHA3, EPAS1, STK11, MAP3K1, PDGFRB, CDK12, STAT3, RIT1, SOX9, WT1, GEN1, RET, BAP1, AURKA, GALNT12, CSF1R, JAK1, ATM, NTRK3, CBLB, BLM, MRE11, DOT1L, SETBP1, RHEB, EXO1, SETD2, JAK2, TET2, PMS1, AMER1, CBLC, ARID1A, PTEN, U2AF1, TRAF3, BRAF, ATR, AXIN2, HRAS, PDGFRA, FANCA, RAD21, FGFR4, IGF1R, SMARCA4, MSH6, FANCE, XPO1, MAP2K1, PLCG1, PRKDC, BCR, KDM6A, FANCG, XRCC3, ARID1B, MED12, MUTYH, MET, EP300, NSD2, B2M, DNM2, DAXX, DDR2, KAT6A, PRKAR1A

Column: Table_4.xlsx-Lung_metastasis-genename
Caption: Click here for additional data file
Genes (74): BCL6, TET2, PDGFRA, U2AF1, CUX1, GNAQ, MTOR, KAT6A, KDM5C, MRE11, APC, RAD21, ERG, AURKA, KMT2C, RNF43, FANCG, POLE, ARID2, EPAS1, FH, MYD88, EP300, EGFR, TP53, FLT4, KMT2B, PDGFRB, CBLB, KMT2D, SMARCA4, FLT3, IDH1, BRCA2, ALK, CARD11, PIK3R1, ETV6, CREBBP, FANCE, IDH2, PPM1D, SETD2, CYLD, PAK3, AR, JAK1, HNF1A, AKT3, SF3B1, ARID1B, BRAF, RB1, CEBPA, CBLC, ATR, BCL2L1, SOX9, FANCD2, CIC, FAS, FGFR4, XPO1, BCORL1, FBXW7, ERBB3, AURKC, NOTCH2, PRKDC, NTRK2, NF1, ERBB2, SRC, H3-3A

Column: Table_6.xlsx-main-Gene_name
Caption: primary and metastatic sites. Oncoprinting of gene mutations among four lesions is shown in **Supplementary Table 6**  Click here for additional data file
Genes (208): ATM, DDR2, KAT6A, RHEB, CDK6, FUBP1, AMER1, HOXB13, TNFAIP3, IDH2, CREBBP, TENT5C, PTCH1, ARID2, NOTCH2, ZNF276, CBLC, NKX2-1, PLCG1, ARID1A, BRIP1, FGF6, MUTYH, TSC2, CTNNB1, KMT2C, MAP2K4, AKT1, PPM1D, GNAQ, MYD88, HNF1A, MDM4, FGFR4, H3-3A, HRAS, LRP1B, KMT2D, KMT2A, CIC, BLM, STAG2, RIT1, RAD50, DOT1L, PALB2, SMO, IGF1R, NOTCH3, MSH2, FANCA, WT1, NSD2, GALNT12, CRLF2, CSF1R, GATA1, PTPN11, PTEN, DAXX, GREM1, BRCA1, MRE11, ERBB2, NFE2L2, MLH1, NF1, PDGFRB, SETD2, EPAS1, FBXW7, JAK3, ASXL1, GATA3, APC, EP300, PRKAR1A, BCL2L1, BAP1, AURKA, JAK2, ATRX, ERG, B2M, MTOR, ERBB4, AR, BRAF, GRIN2A, SETBP1, TSHR, CBL, RB1, MED12, STAT3, SUZ12, U2AF1, GATA2, CTNNA1, SUFU, ATR, MAP3K1, TP53, CUX1, GNAS, SMARCA4, SRC, PMS2, NOTCH1, JAK1, MEF2B, CYLD, POLE, FLT3, EZH2, RHOA, ARID1B, ALK, DICER1, POLD1, KDM5C, XRCC3, ERBB3, PBRM1, NTRK2, GNA11, AURKC, KMT2B, FANCD2, CCND3, CDK12, NTRK3, IKZF3, AKT2, FGFR3, FANCC, TRAF3, AXIN2, CSF3R, MCL1, CARD11, ROS1, CDH1, TGFBR2, DNMT3A, SRSF2, TSPAN31, PDGFRA, CDKN2A, SMC3, SOX9, CCND1, STK11, KDR, RNF43, BCL2, SMC1A, SMAD2, PMS1, MSH6, IKZF1, DNM2, INHBA, EGFR, EPHA3, MET, PRKDC, FLT4, PAK3, BCORL1, FANCG, RET, RAD21, MPL, TCF3, FANCE, FGFR1, BCOR, IDH1, XPO1, NF2, PIK3R2, CD79A, HGF, PPP2R1A, SF3B1, CD79B, SPOP, BCR, ETV6, KDM6A, FLCN, BRCA2, FGFR2, EPHA5, BCL6, MAP2K1, HSP90AA1, MYCN, AXIN1, TET2, ABL1, ZNF217, CBLB, NSD1, EXO1, XRCC2, GEN1

Column: Table_3.xlsx-primart_dediffrentiated_tumor-genename
Caption: Click here for additional data file
Genes (103): FANCC, MDM4, FANCD2, BCORL1, ETV6, SF3B1, BCOR, KDR, BRCA1, STAG2, H3-3A, NOTCH1, NOTCH2, PMS1, EZH2, SRSF2, EPHA3, JAK1, SMC3, SMAD2, KAT6A, CSF1R, SMARCA4, CREBBP, AR, NTRK2, KMT2D, CTNNA1, NF1, AURKA, FANCA, LRP1B, HNF1A, TSC2, MSH2, IDH2, KMT2A, SMO, NTRK3, PLCG1, PALB2, CARD11, PDGFRB, GRIN2A, MYD88, NSD1, PTCH1, CDKN2A, SRC, RAD50, ABL1, CD79A, BRIP1, CDK6, MET, ALK, MLH1, FUBP1, KDM6A, EP300, CCND1, ATR, FGFR2, TP53, PBRM1, IDH1, SETD2, POLD1, KMT2C, KMT2B, FANCE, MSH6, ATRX, XRCC3, ATM, CBLB, SETBP1, ERBB3, CDK12, MEF2B, MTOR, ARID1B, ROS1, FBXW7, STK11, POLE, MAP2K4, SUFU, KDM5C, FLT3, U2AF1, GEN1, EPHA5, BCL6, WT1, RAD21, AURKC, CDH1, SPOP, PAK3, CUX1, SMC1A, AKT2

Column: Table_5.xlsx-Liver_metastasis-genename
Caption: Click here for additional data file
Genes (137): CDK12, KMT2D, NF1, CYLD, POLE, CREBBP, MUTYH, CBLB, NSD2, PRKDC, LRP1B, MTOR, PPP2R1A, TSHR, RAD21, FGF6, PBRM1, ETV6, JAK1, KMT2C, NOTCH3, HSP90AA1, APC, JAK3, PDGFRB, NTRK2, BRIP1, ATR, GATA1, DICER1, SETD2, TNFAIP3, EPHA3, PDGFRA, ERBB4, IGF1R, KMT2A, AXIN2, EZH2, DAXX, IDH1, BRCA2, RAD50, PTPN11, CIC, EGFR, FBXW7, PALB2, FANCE, RIT1, EP300, MSH6, NTRK3, GNAS, FANCA, MAP2K4, GRIN2A, KDR, GNA11, MYCN, ERBB2, CARD11, BCL2, SMARCA4, FANCG, EXO1, CD79B, KDM5C, NF2, AURKA, INHBA, ARID2, FLT4, NOTCH1, FGFR3, PPM1D, KMT2B, CSF3R, SMC1A, GREM1, CTNNA1, DOT1L, CDH1, PLCG1, ABL1, H3-3A, GATA2, ARID1A, DDR2, ROS1, BCR, CUX1, MET, EPAS1, TET2, MDM4, NSD1, AKT1, CDK6, CSF1R, ALK, MLH1, DNM2, CCND1, TSC2, SUFU, PTCH1, SOX9, FGFR2, MED12, STK11, HRAS, CTNNB1, BRCA1, SRSF2, RHOA, HOXB13, MPL, KAT6A, POLD1, SRC, BCOR, STAT3, NFE2L2, ARID1B, TGFBR2, GEN1, BRAF, TP53, CDKN2A, GALNT12, FANCD2, ZNF217, SUZ12, NOTCH2, SETBP1, ERBB3
